Paper: PMC3705584
Source: Rummagene, which extracts columns of genes from supplementary tables. Genes are given as human symbols even where the study used another organism, and not in the table's order.

Column: ijo201347a.nxml--DMR
Caption: maternal education, gestational age at delivery, folic acid intake, maternal smoking and infant gender (**Table 3**)  Mean DNA methylation percentages, regression coefficients (β, s.e.) and P-values for the association between antibiotic exposure and DMR methylation among 396 infantsaIGF2H19PLAGL1MEG3MEG3_IGNNATPEG3SGCE/PEG10MEST
Genes (5): IGF2, MEST, PLAGL1, PEG3, NNAT
